Paper: PMC6749464
Source: Rummagene, which extracts columns of genes from supplementary tables. Genes are given as human symbols even where the study used another organism, and not in the table's order.

Column: sensors-19-03659.nxml--Case
Caption: Table 1 and **Table 2**  Impact cases for the curved plateC1C2C3C4C5C6
Genes (5): C5, C6, C3, C2, C4A
